Paper: PMC9959290
Source: Rummagene, which extracts columns of genes from supplementary tables. Genes are given as human symbols even where the study used another organism, and not in the table's order.

Column: ijerph-20-03729.nxml--Gene
Genes (8): ACE, GSTM1, GSTP1, GSTT1, IGF2BP2, KCNQ1, PPARG, TCF7L2
